Paper: PMC3314564
Gene lists read by software from the paper's tables and supplementary files (Rummagene). Names were converted to human gene symbols, whatever the organism studied; row order is not kept.

Column: 1471-2105-13-S4-S13-S7.xls-Suppl_table_3-Supplementary_Table_7
Caption: that were retained an on the gene-associated probesets are shown in the additional file **7**  Additional file 7Probesets and genes composition of the 20 signatures selected for building the MuSE classifier. 20 signatures, out of 33 tested, were selected representing those performing with an accuracy > = 80. The gene composition (Gene Name) and matching probeset (Affymetrix) are shown. The choice of the probesets was made according to the criteria described in the Material and Methods' section. The signatures are indicated by the initials of the first author of the manuscript (see legend to additional file 1)  Click here for file
Genes (18): CADPS, CFI, CHRNA7, CLSTN3, CNR1, DMC1, DST, MAP7, MEIS1, PCBP4, PFKFB4, PRAME, RBFOX1, RBM5, ROBO1, SNAP91, SYN3, TFAP2B

Column: 1471-2105-13-S4-S13-S7.xls-Suppl_table_3-Unnamed_2
Genes (86): ACTA2, ALCAM, AMIGO3, BNIP3, CACNB2, CCDC80, CDKN1A, CGNL1, CHST7, COL5A2, COX7A2, CTBS, CYB5R2, DAZL, DBH, DDB2, DPYSL2, EBF3, EGR1, FBXO32, FGF13, FREM1, GAGE1, GAL, GAREM1, GEM, GLI1, GMPPB, GSTP1, HDAC9, HK2, HS3ST1, HS6ST3, HYLS1, INPP5D, KCNB1, LAYN, MAGEA1, MORC4, MPI, MRPL30, MRPL54, NDUFS7, NEDD9, NEFL, NPTX2, NR4A3, P4HA2, PDK1, PKIA, PLCL2, PLEKHA4, PPARG, PPFIA4, PWP1, RAB3IP, RAPGEF4, RARRES2, RGS4, RPS28, RPUSD4, RUNX1T1, S100A6, SCG2, SERPINF1, SESN1, SIX6, SLC25A20, SLIT3, SNAP25, ST3GAL5, ST3GAL6, SYT4, TBX2, TCF3, TCF7L2, TENT5A, TES, TESMIN, TK1, TMEM107, TNFRSF10B, TRIM59, VSTM2L, ZDHHC2, ZNF239

Column: 1471-2105-13-S4-S13-S7.xls-Suppl_table_3-Unnamed_4
Genes (101): ACP5, APEX1, APOO, APP, ARPC4, BAX, BCAT1, CBX3, CCKBR, CCNB1, CCND2, CCT5, CD68, CDC25A, CDC25C, CDK4, CDKN1B, CDKN2B, CEBPZ, CKS2, CTSC, DBI, DDX5, DIPK1A, DKC1, E2F3, EIF2S1, EIF4A1, EIF4B, EIF4E, ENO1, ERBB2, FASN, FOSL1, GAREM1, GNL3, H2AZ1, HMGA1, HMOX1, HSPA4, HSPA8, HSPA9, HSPE1, ID3, ILK, LAMP1, LDHA, METTL1, MGST1, MRTO4, MSH2, MYC, NAP1L1, NBN, NDRG1, NME1, NPAS3, NRAS, NUCLEOLIN, NUP155, PA2G4, PAX3, PCNA, PDGFB, PHB1, PINK1, POLD2, PPAT, PREP, PRPS2, PSMB1, PTMA, PTPN1, PYCR1, RARA, RIOX2, RPL19, RPL27, RPL27A, RPL32, RPL5, RPS19, RPS5, SERPINE1, SLC39A6, SNRPB, SRM, SRSF1, TERT, TGFB1, TK1, TMEM126A, TP53, TTLL3, TYMS, UBE2C, UCHL1, UXT, VHL, YBX3, ZFP36L1

Column: 1471-2105-13-S4-S13-S7.xls-Suppl_table_3-Unnamed_6
Genes (33): ACIN1, AKT1, ANGPTL4, ATM, BBC3, BCL2, BID, BIRC5, CASP6, CASP8, CCNE1, CHUK, CLU, CREBBP, CSE1L, CUL3, CUL4B, CYCS, DAXX, DFFB, GRB2, HRAS, HTATIP2, IL1R1, MAPK8, MMP11, MOAP1, NFKBIA, NTRK1, PDCD4, PYCARD, RB1, TRAF2

Column: 1471-2105-13-S4-S13-S7.xls-Suppl_table_3-Unnamed_8
Genes (103): AHCY, AHI1, AKR1C1, AMIGO2, ARHGEF10L, AURKA, BRIP1, CAMK2B, CAMTA1, CCNB1, CCNB2, CDC6, CDCA5, CDKN3, CENPA, CENPF, CENPN, CENPU, CEP55, CGNL1, CHAF1A, CKS2, CNIH4, CNR1, CTNND2, DLGAP5, DNER, DSCC1, DST, DTL, EBF1, ERCC6L, ESCO2, EXO1, FAXDC2, FBL, GABARAPL1, GAR1, GMPS, GNAI1, H1-2, HIVEP2, HMGB2, HOXC9, HS6ST3, KIF1B, LSMEM1, MAD2L1, MAP7, MAPT, MCM6, MND1, MRPL3, NCAPH, NEK2, NLRP1, NRCAM, NTRK1, NUF2, NXPH1, PAICS, PBK, PCNA, PDE4DIP, PGM2L1, PKIB, PLXNC1, PMP22, PRDX4, PRKACB, PSD2, PTN, PTPRH, PTTG1, RANBP1, REEP1, RFC4, RGS9, RNF11, RPL36A, RRM1, RRM2, RUNDC3B, SACK1D, SCG2, SCN7A, SERINC2, SLC25A5, SLCO3A1, SNRPE, SSRP1, STX12, SYN3, TK1, TMEM106B, TMEM255A, TOM1L2, TYMS, UBE2C, VRK1, WSB1, XKR4, ZBTB4

Column: 1471-2105-13-S4-S13-S7.xls-Suppl_table_3-Unnamed_10
Genes (38): AHCY, ARHGEF7, ATAT1, CCDC47, CHRNA3, CLSTN1, CYB561, DBH, DDC, DDX1, EEF1G, EIF3F, ENO1, GAP43, GATA2, GCC2, GNB1, HADHB, MAD1L1, MLLT11, MYCN, NSG2, PCOLCE, PRPH, RACK1, RPL4, RPL5, RPL7A, RPLP0, RPSA, RTN3, TH, TKT, TP53, TRIM28, TUBA1A, TUBA1B, VPS41

Column: 1471-2105-13-S4-S13-S7.xls-Suppl_table_3-Unnamed_12
Genes (12): ARC, BTBD3, CD44, CNR1, DIRAS3, DLK1, JPH1, KLRC3, MYCN, PRSS3, ROBO2, SLIT3

Column: 1471-2105-13-S4-S13-S7.xls-Suppl_table_3-Unnamed_14
Genes (23): BIRC5, CADM1, CDCA5, CDKN3, CLSTN1, ECEL1, EPB41L3, EPN2, FYN, GNB1, INPP1, MAP7, MYCN, NCAN, NME2, NTRK1, ODC1, PLAGL1, PRKACB, PTN, SLC25A5, SNAPC1, WSB1

Column: 1471-2105-13-S4-S13-S7.xls-Suppl_table_3-Unnamed_18
Genes (116): ACAT1, ADAM19, ADM, ANXA2, ANXA5, ARPC1B, ASNS, ATP1A1, B2M, BEX1, BEX2, BZW2, C7, CASP3, CCL2, CD59, CD99, CDC42BPA, CDH11, CDH2, CDKN1C, CELF4, CHGA, CHST8, CMTM6, CNTNAP2, COL16A1, COL18A1, CRMP1, CTDSP1, CTSV, CXCR4, DBH, DCN, DCX, DDAH1, DISP2, DLK1, DPYSL5, DUSP26, EIF1B, ELAVL1, ELAVL4, FAM107B, FSTL1, FSTL3, GAL, GLS, GNAZ, GNG4, GPC2, H1-2, H2AC18, H2BC11, H2BC12, HLA-B, HSPA5, INA, ISOC1, ITM2A, KIF1B, LGALS3, MANEAL, MGP, MT2A, MTHFD2, MYL12B, NEFH, NEFM, NFKBIA, NKAIN1, NPC2, NSG2, OPTN, PCK2, PCOLCE, PDIA4, PHGDH, PHOX2B, PLAT, POLR2L, PON2, PPIC, PSME1, PTN, RELB, RGS5, RIT1, RRAD, S100A11, S100A13, S100A16, SCG3, SCRT1, SDCBP, SLC12A7, SLC6A2, SMO, SPARC, STK26, STMN4, STX1A, SYT4, TAP1, TBX2, TBX3, TFAP2B, TFPI2, TLCD3B, TMT1A, TNFRSF1A, TRADD, TSPAN8, VGF, VIM, ZDHHC11

Column: 1471-2105-13-S4-S13-S7.xls-Suppl_table_3-Unnamed_20
Genes (5): FLT3, KIT, NTRK1, PDGFRB, RET

Column: 1471-2105-13-S4-S13-S7.xls-Suppl_table_3-Unnamed_22
Genes (14): ANXA2, ARL4C, ASCL1, ATP7A, CREB3, CTSA, DDAH2, DKK2, GAPDH, GTF3A, HNRNPAB, IGFBP7, MMP11, TUBG1

Column: 1471-2105-13-S4-S13-S7.xls-Suppl_table_3-Unnamed_24
Genes (51): ABR, ALCAM, APOE, BOP1, C4B, CADM1, CD44, CKAP5, CLU, CNTN1, DIS3, DKC1, DPYSL3, DTYMK, EPHB3, EXOSC2, EXOSC8, EXOSC9, FBL, GFRA3, GTPBP4, HGF, HK2, ILF3, ITGB2, L1CAM, MAPT, MCM2, MCM5, MCM6, MCTS1, NHP2, NOP58, NPM1, NRCAM, NRP1, NTRK1, PA2G4, PCNA, PHB1, RANBP1, RCC1, RHOB, RPL7A, RPLP0, SART1, SMC4, TLN2, TNC, TRIAP1, UHRF1

Column: 1471-2105-13-S4-S13-S7.xls-Suppl_table_3-Unnamed_26
Genes (66): AKAP7, ALDH3A2, ALK, ARL4C, ASCL1, ASPN, BCL2, BIRC5, C3, CACNA2D3, CALB1, CALCB, CAMK2B, CCNB1, CD24, CD74, CDC42, CENPM, CENPU, CRH, DDAH1, DLC1, DLK1, DTL, DYNC1I1, EPB41L3, EYA1, F12, FABP6, GCH1, GFRA2, KIFAP3, LMO3, MMP9, MYCN, NCAN, NEFH, NEFL, NPY, ODC1, OGDHL, OPHN1, P2RX5, PDLIM5, PPAN, PRAME, PRKCB, PTPRD, PTPRK, REEP1, RGS7, RNF11, RPS4Y1, SERPINF1, SLC18A1, SPATS2L, ST6GALNAC5, SV2C, TFAP2B, THSD7A, TLN2, TMEM255A, TNFRSF10B, TOP2A, TWIST1, TYMS

Column: 1471-2105-13-S4-S13-S7.xls-Suppl_table_3-Unnamed_28
Genes (34): ADGRD1, AP4E1, BOC, BTNL8, C16orf89, CASQ2, CFAP206, CFL2, EGFL6, FSD2, GABRR2, GJA10, HAUS2, HSD17B11, IFNG, ITGA7, KCNMB1, KLRF1, MROH9, MYL1, NFYA, OOSP2, PBX3, PDZD9, PTP4A1, RAG2, RASGRP1, RGS7BP, SERPINI1, STAP1, TNFAIP2, TTC39B, WBP2NL, XIRP2

Column: 1471-2105-13-S4-S13-S7.xls-Suppl_table_3-Unnamed_30
Genes (10): CASZ1, CLSTN1, CTNNBIP1, LZIC, PEX14, PGD, PIK3CD, RERE, SLC2A5, TNFRSF9

Column: 1471-2105-13-S4-S13-S7.xls-Suppl_table_3-Unnamed_32
Genes (10): ACTN2, ALDH1A2, CDH4, EPB41L4B, FXYD7, IL7, JMJD6, KRT19, LY6H, PAM

Column: 1471-2105-13-S4-S13-S7.xls-Suppl_table_3-Unnamed_34
Genes (40): ADCY1, APBA2, BTBD3, C1orf35, CACNA1G, CAMTA1, CHD3, CILK1, CNR1, DDHD2, DLGAP2, DNAH1, FAXC, FUBP1, GFRA3, GNAI1, GPR85, H2AZ2, HAP1, HOXC6, HRK, NTRK1, NTRK2, PGM2L1, PLPPR3, SCN3A, SCN3B, SDK1, SMARCE1, SOX4, SPTBN4, ST7, ST8SIA2, TADA2A, THAP2, TMOD2, USP8, WDR33, ZNF710, ZNF91

Column: 1471-2105-13-S4-S13-S7.xls-Suppl_table_3-Unnamed_36
Genes (12): CSF2, CXCL10, CXCL12, CXCL8, CXCR4, ITGA2, ITGA3, ITGA5, KIT, NCAM1, TNF, VEGFA

Column: 1471-2105-13-S4-S13-S7.xls-Suppl_table_3-Unnamed_38
Genes (34): BIRC5, CADM1, CAMTA1, CD44, CDCA5, CDKN3, CHD5, CLSTN1, ECEL1, ELAVL4, EPB41L3, EPN2, FYN, GNB1, INPP1, MAP2K4, MAP7, MYCN, NCAN, NME2, NTRK1, ODC1, PDE4DIP, PLAGL1, PLAT, PRDM2, PRKACB, PTN, QPCT, SLC25A5, SLC6A8, SNAPC1, TNFRSF25, WSB1
